Paper: PMC12827474
Source: Rummagene, which extracts columns of genes from supplementary tables. Genes are given as human symbols even where the study used another organism, and not in the table's order.

Column: 41419_2025_8306_MOESM1_ESM.pdf-0-Antibody
Genes (11): YBX1, NSUN2, IL10, JAK2, TET1, GAPDH, ALYREF, TET3, SOCS3, STAT3, TET2
